Source: Rummagene, which extracts columns of genes from supplementary tables. Genes are given as human symbols even where the study used another organism, and not in the table's order.

Genes (2194): CST3, BDP1, HSD17B4, CCT2, FLOT2, AP3D1, LTB4R, BTAF1, GYS1, TWIST2, NOP56, CNP, JUNB, NFIX, EFNB2, UBE2I, POLR2I, SRRM2, ABCE1, ITGB8, MGAT4B, DCN, ADCY4, GNAI1, UQCRC2, NOP53, PLA2G4B, FBXO9, PAK6, PSMF1, PEDS1, ID3, CKB, RAB38, COL11A1, AVPI1, NDUFA11, BMAL1, DDX1, MSX2, RHOB, OXCT1, PAIP2B, TGM6, FBLN2, PYM1, NIPAL2, AGAP3, PRSS27, OSBPL1A, ADSS1, GPCPD1, FAM162A, MBNL2, FMO2, FOXK2, OAS1, COASY, ENOPH1, SF3B6, SLC6A14, FEM1A, BCO1, SPRR2G, DOK4, PLA2G4F, LNPEP, OAZ1, CLCA4, ALDH3A2, KIFC3, ANKRD35, MAFB, ARHGAP45, FAF1, GPX3, NXF1, CAMSAP3, PIR, MACROH2A1, COPS5, MFSD6, EXOC3, GLRX3, ATP2A3, SEMA3F, STK17B, ALDH2, COX7A2L, PLP2, AGPAT5, FUT6, PTN, HACD2, COL4A2, SQSTM1, MYH9, PHGDH, CRABP2, EIF4G2, MAPKAPK5, APEH, FOXN3, GTF2H1, KRT1, CYTH2, MORC3, TRAK1, MUC21, PNP, TENT5C, PAWR, ERBB3, ADGRG1, PILRB, CCDC86, RAB5IF, TARBP1, CPT1B, RNH1, UBN2, KCTD1, SPPL3, STAM, NSG1, GTF3C2, RETSAT, SNRNP48, CORO1A, EIF4B, PSMA4, TMEM160, MIOS, RNF44, PCOLCE, HIVEP3, FAT2, H1-0, KCTD12, PRRG4, SUFU, RNF31, NDUFS6, KIF5B, MYCL, ST6GALNAC2, LCORL, GSPT1, HMGCR, CBR4, DLGAP4, IL1RN, ARPP19, NFATC4, FABP5, TBC1D3B, TMPRSS13, DKK3, C2CD4D, RALY, ZBTB44, HMOX1, SAMM50, FOSL2, NSD3, SELENOW, UNC45A, EIF5B, CTSK, ILKAP, ATF6B, OGA, TSPAN4, FOXD1, OTUD4, CD47, KRT76, DUS1L, ORMDL1, HDLBP, SPRR2B, CREG1, SCD, TNFRSF19, GPS1, NGLY1, BMP7, ALDH3B2, FKBP1A, MANF, USP15, TMUB2, EFTUD2, UTP3, MRC2, DTD1, EHBP1, EID1, ZNF787, FAM117B, AQP1, HSPA4, DENND5A, OTUB1, NR4A1, GRIPAP1, TXNDC5, CRK, NEFM, CDSN, GEM, TRNP1, DHCR24, PRSS23, ECPAS, RAB11B, TIAM1, MPP7, KLC1, RORA, SOD1, PTPRF, FTH1, MREG, LIN7C, HGS, ACIN1, NECTIN1, PDS5A, RHOV, IDH2, SLC25A10, ITPR2, SH3GL3, NGEF, FAM89A, GPSM1, HOPX, ALDH3A1, NOC2L, QSER1, HRAS, USF2, NDUFS1, STK11, HNRNPH1, METTL17, HAS3, PCNX2, ABCA7, NUCLEOLIN, ATAD1, NPEPL1, ATP5PF, PLEKHH3, UCK2, EPS15L1, NSMAF, OSTF1, CARM1, RAB22A, HERC6, CCDC120, CBR1, KANK1, BHLHE40, PA2G4, CLCN3, DDI2, MPZ, PPP2CB, PPP1R14C, IL36A, TMEM9B, DSG3, TALDO1, PRRC2B, HBEGF, HS3ST6, HSPA5, MAX, NPLOC4, PPM1K, RASSF4, DNPEP, NBEAL2, ACOT7, ANKRD12, SMARCA2, PAGR1, NDUFS5, TFDP1, PGD, TRPM4, NMU, MTREX, TTC9, RNF141, NDST1, BST2, LAD1, EPHA4, NCCRP1, BNC1, MAEA, HSPG2, CYCS, LGALS7, NCOA6, TAX1BP3, DDX6, CARMIL3, TSTD1, S100A16, KLF10, DYNLL2, NEBL, CHP2, FHIP1A, RIOK1, ZBTB5, MFGE8, NUPR1, SMIM15, COX4I1, KRT14, FBXW2, RPAIN, IRF6, KAT2A, VPS28, BCL11A, TRPV3, UGDH, ARPC5L, URB1, MTERF4, WEE1, SIGMAR1, GJB5, ARIH1, ATAD2B, TAF15, ZNF317, CRKL, ITGB6, PROM2, AJUBA, C21orf91, FAM135A, JCHAIN, FBXO42, YWHAB, TMEM250, AMD1, MTA2, EGFR, CSTA, LSM14B, TGM7, HPS4, EIF4A3, EXOSC7, CDHR1, R3HDM4, STXBP5, BLOC1S2, SAP30L, CWH43, CCT7, CSAD, CFD, THBD, APEX1, MYADM, CCN2, DNAJC21, CNPPD1, KLK5, OSBPL2, L3MBTL2, TMTC3, ARID1A, CAVIN3, ACSL3, DEAF1, PUM2, PUM3, IRF9, TRAPPC12, GPC1, GPAT4, BTG2, PARD3, FAM20B, HMG20B, LAMC1, RNF213, GTPBP1, WWTR1, RAB10, SUCLG1, GNAS, CEBPG, SRC, SSH3, PPP1R7, ERO1A, BLTP2, ZNF207, TMEM79, NOL3, ISG20L2, NR1H2, SENP3, PERP, SNX1, LTAP1, ASCC2, EIF6, AP2S1, AP1G1, SLC3A2, EBNA1BP2, LUC7L2, ARRDC1, IL20RB, ARSG, S100A8, GPRC5A, KLK6, PHLDB2, VPS37B, UNC5B, ATP5F1B, CA13, LARP1, ABCA8, MAPK14, CASZ1, UPP1, ATP2A2, CLTB, PRDM1, ESYT2, RAB14, COL14A1, COL18A1, IGF1R, IDH3A, SLC2A1, ENY2, TWF1, RALGDS, ITGB1, CDCP1, HDAC5, AP1S1, RABGGTB, PTPN13, LPAR6, SCRIB, MGLL, ADIRF, GNB1, GLYR1, PRAG1, NDEL1, PGRMC2, COL27A1, B2M, SNX2, TIMP2, ALDH9A1, TTC22, SYK, SPRR2A, PI4K2B, MFN1, EIF2B5, U2AF2, DIAPH2, BIRC6, SC5D, KLK12, FARSA, BAG1, ZNF385A, CPA3, IMPA2, KLK13, COL5A1, MXD3, GATAD2A, CACUL1, COL6A1, SLC35F6, DHRS3, TMBIM1, ARHGAP35, SORL1, GTF2I, ODC1, ATP5MC3, TPPP3, VPS36, A2M, ABHD5, IL17RE, PPL, CYBA, ITPRIP, VPS13D, RNASE1, ARFGAP2, SKIC3, F11R, GSN, DHX9, RHBDF2, ANAPC5, AHDC1, CYP2C18, RAB11FIP1, PIK3C2G, CRIP2, GRHL3, YWHAG, BGN, DNER, GRSF1, EML2, NCKAP1, VPS9D1, UBA2, PDCD4, CCDC6, CRACDL, IKZF5, NAPA, AFMID, GBP6, RAB12, ETV3, CCND2, SAMD1, IGSF8, ATOX1, SLC25A28, CPNE1, ZBTB7C, GIPC1, ATG2B, FN3KRP, DDB1, LGALS8, SERPINF1, GSTA4, CLDN7, H1-10, LRRC20, MAL2, ERBB2, ESF1, FZR1, LRP1, PLEKHG3, IER2, HLA-C, GAS6, CYB5A, TXNL4A, SPINT2, PSMG1, KDM3B, KPRP, HES5, PRNP, RRM1, PLD1, ANKRD13D, ANXA7, PTGFRN, EMP3, N4BP2L2, EIF4A1, SLC39A6, WNT2B, CCNK, PITPNB, DPM1, ACACA, HSPB1, FASTKD4, PBX1, AEBP1, TNNT2, CNKSR3, INTS3, IGF2R, PIK3R2, PKP1, STIM1, TOM1L1, PLPP3, TBX2, FLG, CBX4, PKD1, EHD2, ADRB2, CEBPA, ATF4, HR, EHF, EAPP, KIF13A, LCOR, SMAD2, ADK, TAF10, EIF1, KDM1A, CCDC137, ACADSB, SLC38A1, HMGB1, FLNA, EXPH5, SRSF2, TTC39C, MPHOSPH10, AKAP8L, MMS19, PPFIA1, TMEM41B, RALGPS1, TMED2, BTF3L4, FAM43A, ZNF524, PHRF1, PLCH2, TNNT3, DCAF8, NDUFS8, LPAR5, CCDC47, CA12, VAV3, NOP16, RNF187, EPRS1, PPP4C, SH3GLB1, CRISPLD2, PPP2R3A, PANX1, TBC1D8, FOXN1, EPN1, SIKE1, NSMCE1, ANKHD1, SPRR3, COL15A1, GTPBP6, WWP1, C19orf33, HNRNPD, IVL, IST1, ELF3, RAB35, MAML1, SEC23IP, URI1, KLK10, TPRG1L, PCBP2, BRI3BP, PRXL2A, ECE1, CPSF4, SLC25A23, PPP2R5A, CD74, MORC2, WSB1, LYPD2, TREX2, KTN1, COX5A, SH3BP2, CLEC11A, WDR43, NUDCD2, SH3PXD2A, CEP20, HERPUD1, NRARP, COL6A3, LAMP2, DARS1, HDGF, MAP7, AHSA1, AEBP2, TSC22D3, ISG15, IGSF3, ELP2, POLR1F, ASPN, MOB1A, POLE3, EMP1, ASPRV1, DERL3, EPHB6, SEPTIN5, TBC1D2, ATP6V1C2, ATG16L2, BPIFC, MXD1, LSS, TBC1D17, RNF225, OPA1, ACTR1A, INPP5J, NOP9, NOTCH2, RAB11A, TMEM238, TM7SF3, CDC123, SACK1C, TNFAIP1, STAP2, ATP5F1D, ESRP2, LARP4, EXOC4, TRIM7, SGMS1, KLK14, FAM193B, PCYT1A, CANX, LETM1, P2RY2, FBXO7, C1QC, MAP4K5, VWF, RUFY1, TMEM165, LGALSL, ATP2B1, HLA-F, LDAF1, SMAGP, FLNB, LAMB2, SMTN, EPS8L2, RIPK4, IVNS1ABP, HMGN3, SREBF2, THEM6, LTBP4, SSU72, TAMALIN, PRIMA1, COL12A1, PGLYRP3, COX6C, PACS1, CHFR, PLXND1, LYZ, SLMAP, IGFBP4, BOK, H3-3B, ATP1A1, MAF, ABI1, DNAJB1, SDC1, ITM2B, MKNK2, ACSL1, HNRNPUL2, PAQR5, FAM174C, DYNLT3, SLC25A3, SNU13, CARD14, UBAC1, TENT4A, TMEM43, IKZF2, LTBP3, PLA2R1, TUBGCP4, BICD2, BICDL1, GABARAPL2, PER2, ANXA5, RTCB, LEO1, TKT, MAP6D1, COPS2, MEPCE, APOD, REPS1, HEBP2, CUX1, MZB1, DDX27, DYNLL1, EHBP1L1, ZNF219, CTSG, MEIS1, TENT5B, S100A2, SUSD4, ACVR1B, MFHAS1, GRHL2, MAP1B, DDR1, PIM3, SH3GLB2, LONRF1, RAB18, CHID1, VDAC3, BECN1, TIPRL, FIBP, KRT2, CTSD, POLR3E, DUOX1, LDLRAD3, ZC3H8, DGKA, S100A7, S100A4, EZR, TNFAIP2, PIGL, ANXA6, CYP2R1, SLURP2, CHMP4B, CNTN1, PLEKHJ1, LGR4, HSPA9, DYNC1LI1, VSIG10L, ARPC1B, C11orf96, PGM2, ILRUN, RSL1D1, TGM1, CD79A, PI3, PITHD1, DDIT4, OSBP, PALLD, AFF1, VPS53, CD63, COL4A1, ATP5MF, KHSRP, ETFA, MX2, SMIM14, PLEKHF2, CBR3, ARHGAP23, HNRNPA3, NDE1, INTS10, ZNF276, PSMB6, PNPLA7, NELFA, DVL1, GSS, UBE4B, VSIR, TBL1XR1, LCMT1, DAXX, GSDMA, MACROD1, GDE1, LUM, LARP4B, BCAP31, VARS1, SLC6A9, DUOXA1, SHTN1, IRX4, PRRX1, ATG4D, APCDD1, GGH, COG4, COL5A2, SFXN1, DAZAP1, PDGFRA, ETS2, MYCBP2, BAZ1A, WIPF1, KAT6A, RARRES2, EBPL, ARHGEF37, OLFML3, MYH14, ENAH, ANAPC7, DRAP1, CITED2, EGR1, ELOA, EPN2, STX4, CLUH, FXYD3, XPO1, MDM4, SOCS3, JUP, PSMC5, PITX1, RALGAPA1, TIAL1, EEF2K, LMAN2, DIP2B, UTP4, LNX2, C9orf78, KRT23, CD99, NOP10, TPM2, SPTSSA, TSPAN14, SCAMP2, PTEN, MIA2, MARK3, KPNA1, YKT6, ATF7, FBH1, MPZL2, CCNL1, DHPS, EPPK1, EEF1B2, ZFYVE9, CXADR, FAM3B, HNRNPAB, BCL6, FERMT1, B4GALNT3, WIPF2, OGN, ATP13A4, PARD6G, KRTDAP, LAMTOR2, HSPD1, SERPINB5, ANGPTL2, PLA2G4D, TMX1, KPNA4, COG7, PPP2R2C, EXOC5, COX6A1, PHLDA1, PLEKHA1, TMEM106B, TRABD, NAPG, SF3B1, LIMK2, TOP6BL, MKRN1, CASP14, BRD2, MCCC1, TRA2A, TMEM237, ZDHHC8, MSL2, HAGH, MIMS2, MICALL1, COXFA4L3, DHX36, TRIM29, SMPDL3A, CBX6, TRAP1, SYPL1, FYRD1, SRSF1, RETREG3, DEF6, SDR39U1, CTR9, FGFR3, SART1, CD44, TSPYL2, ANKLE2, THOC7, YARS1, CDA, OGFRL1, E4F1, DST, DUSP7, KCNJ15, PATJ, SRP68, CTNND1, GPX2, CHL1, ARHGEF19, GOT2, PALMD, FXR2, NAA50, CXCL13, ALAD, LCE3E, CRCT1, ZEB2, DUS3L, PLEKHG5, IFNGR2, DEGS1, YDJC, PCDHB14, GTF3C5, EFNB1, ATP6V0A1, CUL4A, COTL1, PTPRE, CERCAM, NCOA4, SUGT1, TRIM26, TSR1, WDR47, NUDT8, EPS8L1, SDR9C7, TNS1, CHMP3, POLR1D, TUT7, LDB1, ATP6V1D, SMARCE1, SSBP1, GLRX5, NPDC1, HNRNPC, PYGO2, ELF1, SOX2, CCAR2, UPF2, STAT6, INAVA, COL1A1, KRT78, LGALS3, SERPINB1, UQCRQ, ELOVL4, TERF2, APRT, TOLLIP, CAPG, ZNF326, NFX1, MGST3, AP5M1, ADAP2, PLCD1, RGS3, POLR1A, ARHGDIB, SELENOM, SEPTIN10, RNF145, SOX4, OLFML2B, NAA20, GOLPH3L, CKAP4, DNAJB2, SACK1H, RIOK3, CDC50B, SLC19A2, PIK3C2B, CTNNBIP1, UBE2E3, SIRT7, RGS12, MTSS1, KDM4B, ECM1, BTG3, PDLIM2, GJB3, ATP1B1, PPAN, YTHDF2, VSNL1, PYGB, KRT10, VANGL2, RCOR3, VPS35, DNAJB12, PSMG3, SVIL, CLTC, MEX3D, PRKDC, LAPTM5, ITM2A, COL3A1, BDH1, HNRNPU, NAGK, CCDC88C, LDLR, KIAA0319L, SULF2, BBS2, YOD1, COL6A2, MAP3K1, ANXA4, A4GALT, KRT15, RAB31, PTGR1, TPSB2, CLEC3B, MTPAP, CAV1, EPHA1, CEACAM5, VPS45, MICOS10, STX17, ERC1, IDH3B, TP53RK, UBE2K, NCK2, LRRC15, BOP1, LMO4, MTFR1L, WDR83OS, NOP2, DAAM1, SRSF8, ZNF703, S100A3, LLGL2, CTHRC1, PCSK7, OGDH, RAE1, FDX1, ZMYM2, PROS1, HORMAD1, ZDHHC3, SH2D3A, TIMP1, TMEM184A, NDUFA10, FKBP10, CRNN, ALOX12, ZMYND19, SPINK7, SLC22A23, CLIP4, RXRA, COQ2, EIF4A2, ERLIN1, ATG9B, GNPTAB, ADNP, LYPD5, PITPNM3, ZNF410, PON2, GRTP1, XPO6, TP53, ARL2BP, ACTA2, PAN3, TNPO2, WDR33, SUPT6H, RSRC2, CYP26B1, ADGRF4, TRPS1, VPS4A, SCEL, CRIP1, EFNA1, IL36RN, CREB3L1, CSTB, SPON1, SLC25A46, IP6K2, IFITM2, STX6, PIAS3, EIF4ENIF1, STARD10, GP1BB, PMVK, DDX39B, SLC30A1, USP5, SH3YL1, GPR87, GSDMC, ABR, DGCR2, TSHZ2, ABCA5, TGS1, HLA-A, HUWE1, UBXN4, MINK1, CLCA2, TLCD3A, DCHS1, CHTOP, LAMA4, MYO19, NFAT5, CCDC85C, VEZT, KRT13, CD9, EMILIN1, MLLT1, NOS1, SLC47A2, GAB1, GLCE, ADAM15, GSTP1, ARHGEF12, CPSF7, KCNMA1, AACS, SPRR2D, OLFM2, ABCF1, EPB41L4B, PSMD14, TRIM14, LPIN3, PLEKHM2, ASXL2, GUK1, MARCKS, PPP4R1, ID2, HLA-DRA, PMEPA1, RCC2, TSC22D1, DNMBP, SIN3A, RNPS1, RGS5, GNG5, OAT, RAB3D, SOD2, CMPK1, SBSN, SLC38A2, MPLKIP, PMP22, KIAA1671, RTF1, ELAC2, TM4SF1, TNFRSF25, RAD9A, NOTCH3, VDAC2, ARHGAP32, PRPF39, IFT57, AKAP9, TGFBR3, CTTN, SCAF11, RREB1, DKC1, KCTD15, MMP2, NOTCH1, UCKL1, NDUFS3, LAPTM4B, DSP, BUD23, CSGALNACT1, C6orf62, TIMP3, HDHD3, MAST4, TRAPPC5, DAPL1, CCT5, BCLAF1, AASDHPPT, FKBP8, ZBTB35, PDZD2, BSPRY, VLDLR, INO80B, EML4, JMJD7, CDC42BPG, AZIN1, MYLK, AVEN, RCN3, LCN2, EIF3M, TMPRSS11E, TTLL12, RANGAP1, KCTD2, GFUS, STAU2, HSPA4L, RAPGEFL1, HLA-DPB1, TOMM7, TFAP2A, DIO2, KCNK1, CHD7, FOXP2, HTATIP2, SNRPC, NEDD4L, DR1, UPF1, MDH2, SMARCA4, FOSB, AKR1C2, SLC7A8, NPTN, RPTN, NCDN, ABCD3, SRD5A1, CNKSR1, TM9SF3, ENTPD1, MXRA7, NFKBIZ, STK39, ZNF185, EXOSC4, COL1A2, CSDE1, HSPA1B, TUBGCP2, AGPAT3, GHITM, NIT2, BOC, ARAP2, ZNF460, HSD11B2, CITED4, CDKN1A, NSFL1C, CACNB3, GATM, NDUFAB1, ACAP3, RASD1, UBE2Z, TAGLN, ZNF512B, KREMEN1, SLC26A2, IPPK, DSC1, FBXW4, DUSP6, HEXIM1, UBE2E2, NAB1, PRKD2, ENO1, FARP2, SLC16A9, RALBP1, AKT2, ANXA9, AFAP1L2, RASSF5, EFNA5, ZBTB7B, TRIM28, SMPD2, POLD2, BBOX1, PUM1, BPNT2, TPD52, CDV3, CXCL14, AGRN, GAS1, AAAS, SENP6, NQO1, NHSL3, SEM1, ZFP64, KLF5, TUFT1, ZFP36L2, SPACA9, TPM1, LAMTOR1, DDX21, MTX2, CTBP1, LCE3D, TRIM13, LANCL1, FBXO21, TMPRSS11B, DSG1, AKR1B10, NEFL, LTB4R2, POU3F1, FAM110A, CERS4, BRD1, IMPDH2, POU2F3, TUBA4A, KSR1, PPP1R13L, HERC4, EIF4G1, GRN, AUTS2, ERG28, NDUFV1, FBXO30, GPR15LG, SYTL1, TBCB, KLF4, PBDC1, ANKRD17, EIF2S3, SFRP4, HARS2, CIZ1, TNKS2, SCP2, COX7C, PTMS, ISOC1, UQCR11, SYNGR2, IFI6, GID8, EFNA3, DMXL1, ITPR3, CAPN1, UNG, SCIN, LTO1, RALGPS2, ATP10D, PAQR3, SDC4, CXCR4, EXT1, POLDIP2, CADM4, MMP13, ARHGEF40, ANP32B, HSP90AB1, KLF8, CLDN17, FAM110C, RELCH, TEX2, CALU, TFAP2C, RAD50, CCAR1, CENPP, PGGHG, TMEM154, CLEC7A, SRD5A3, SLC66A2, ATXN7L3B, G6PD, LAMP1, GNG12, PPIL3, ZNF280D, WDTC1, MYL9, ZKSCAN1, PAPOLA, NBL1, EEF1G, PLPP2, STOML2, FCGRT, RBM33, EMC9, S100A9, ATP10B, IFITM1, EMD, C6orf132, CXXC1, MAU2, KRT4, VPS26A, CCN1, MTUS1, NYNRIN, ARGLU1, HEG1, TPR, ARPC2, PPP1CB, RAB25, SPRR2F, CAMK1D, UBXN6, ZNF146, SUPT5H, MYC, ZNF655, ZNF598, ENOSF1, BAG5, JARID2, FGFR1, DDX19B, GCLM, EVL, COL7A1, NME1, ZHX1, EIF2B1, MT1X, LBH, IFFO2, SESN3, GAN, TP53INP2, ZSWIM8, NARS1, OSBPL6, FBN1, HDAC2, UBC, BNIPL, HINT1, SCPEP1, MED20, STK38, IRX3, CILK1, PITX2, SS18, DENND4C, HOOK2, TP63, LMO7, SENP5, UBAP2L, SLC43A2, CYSRT1, WASF2, NSMF, EVPL, IGFBP7, SACK1G, AP4E1, VAMP3, ADAMTS2, RNF149, CUL5, PPP6R3, PUF60, AP1G2, C1R, VPS29, ESRP1, SOD3, EIF3I, CAVIN1, MMP14, MAPKAPK3, UFC1, PPFIA3, ANXA1, RNF167, TMEM131L, PWP1, P2RY1, DYNC1H1, CBLC, EPHX2, FMOD, TRAPPC1, EVPLL, CTTNBP2, MFAP4, METAP2, TRAF7, DNAJC7, BAG3, HLA-DPA1, CSNK1D, SLC9A3, CNFN, GPAA1, KEAP1, DNAJA4, WFDC12, EIF4E2, DNM1, CEP170B, MFN2, TCEAL4, CD82, UBQLN1, STAT1, ELMO3, SOX21, SERPING1, CROT, ANKRD9, ACADVL, ADCK2, ZNF750, RBM23, PRKX, SLC12A6, PITPNA, AP2M1, TOM1L2, NHERF1, NET1, PGLS, PRPF40A, MAPK13, TNS4, CXCL12, GGT6, SREK1, PSMC4, DDX3X, FN1, NECTIN4, PTBP3, PRPF19, ECHS1, VCP, PLXNB1, LSR, ATP6V0D1, EIF3B, CELSR2, HECTD3, RASSF10, PAPLN, APOE, PABPC4, EEA1, TMEM63B, KHDC4, TRIR, ZXDC, CD46, FBLN1, TSPO, MGST2, ALPL, CCL21, PNRC1, CLEC2B, DOCK9, LY6D, USP14, SS18L1, NDRG4, RRAGD, BUB3, PLEKHG6, STK25, TOB2, STAC2, CDH5, COMT, LRBA, VAMP8, SLC25A25, PSORS1C2, ESPN, GART, FTSJ3, SMO, TENM4, GK, ANXA11, CUL9, AGO2, CD24, PRPF38B, BAIAP2, ANO1, ANG, CHKB, LAMB3, FCHSD1, RUFY3, REEP4, SRSF9, PKP4, PLXNA2, MAMDC2, YTHDF1, FBXL19, ANKRD22, ALS2CL, SACK1B, EIF2S1, EPAS1, VCAN, MSL1, GPNMB, KRT6B, DNASE1L3, SGK1, EMC10, CLK1, XBP1, CNN3, S100A6, DLX5, CAPNS2, IL32, TNXB, FZD6, PTGS1, TACC2, DSC2, VASN, ID1, INKA1, NELFCD, FSTL1, TMEM181, UBE2B, RHCG, PRR12, ARHGEF28, TMEM54, CRY1, DPY30, PCYOX1, PHLDB1, CCL14, MXRA8, AFF4, ZYX, PPP3CA, CFH, VIM, CYFIP1, KMT2C, DSC3, VDAC1, GLO1, CYP3A5, IGFBP2, DDX42, NDUFB2, ARHGEF4, POSTN, RRP1, CBX2, EEF2, AQP3, CDK16, GTF3C1, NLRP1, YWHAQ, SACK1F, CRYBG2, SGPP2, HERC2, HSD17B10, ANK3, ZC3H15, LCE2C, MCUR1, ATL2, RALA, ARRDC3, CEBPD, EIF3D, RBM15B, ATF3, KRT80, SPINK5, POLR2A, PAPSS1, ITPRID2, CPEB2, ZNF462, DAB2IP, RNF144B, ATP6V1F, SLC2A4RG, PDGFRB, RABEP2, ADH7, RRP36, RPH3AL, MAPT, LRRC4, ABCA12, HK1, CAPN7, USP3, STX7, FTL, COX7A2, POGLUT1, KCTD3, PPP1CA, BRK1, HYAL1, PSMD7, TXN, GALNT7, IFI27, CDC42SE1, GTF2IRD1, TPD52L1, OGT, ADAM33, NADSYN1, SPNS2, RIC3, HSPA8, C1orf122, CC2D1A, TUFM, PYCARD, CTSZ, SP3, ZNF84, TGM3, TMEM259, EXOC6B, RAD23A, COL16A1, AKR1C1, CLASP1, PTS, AGGF1, ENDOU, IKBKE, LRRC8A, MAP3K6, BACE1, KRT75, GTPBP4, FARSB, GPBP1L1, PDLIM4, KRT16, RAPH1, HES2, HACL2, YY1AP1, KRT3, LSM14A, WNT7B, CLEC14A, FOXP4, NUAK2, CLIP1, ZNF57, IFITM3, MX1, KLK11, SLURP1, PLEKHN1, NDRG1, CAND1, MTCL1, SAT1, TRIP6, ACTB, FBXO3, STAMBP, TET2, SET, SHANK3, ZNF692, ITGB4, OSBPL8, SMG1, KIF21A, WNK1, NONO, EMP2, SLK, BLCAP, MT2A, CLIC3, DCXR, HTRA1, FAM174A, LIMD2, STRN3, PPP2R2B, MAL, DBI, WDFY2, ELL2, POLR2B, PYURF, SPARC, ETFDH, FKBP9, EZH2, PPP6C, KIAA1217, FNBP4, E2F4, MLLT10, TIA1, CCER2, RNF126, MAPKAPK2, MED4, C1S, LRATD1, MBD2, TP53AIP1, KRIT1, AHNAK2, PPIF, ARL4D, CERS3, MAP4, MGME1, SLC25A37, ATP6V1B2, GPBP1, TTC23, STX16, PPP3R1, ZFR, FASN, PTGDS, ABLIM1, FRAT2, PRRC2A, HSPA1A, SLAIN2, ZDHHC5, EFS, PYGL, TNIP1, TNC, IGFBP5, GPR107, NFE2L2, RCAN3, IARS1, CASP6, CCL19, TAGLN2, MFSD2A, PRICKLE2, ATP11A, RAB7B, PECAM1, FNDC3B, SMG6, KMT2D, SLBP, TBC1D10B, RB1, KDM5A, BCL2L2, MBTD1, RXRB, OTX1, TUBB2A, ABCC5, CDH1, EIF2AK1, CCT3, RAB40C, TMED3, HADHA, MDN1, RAB7A, PAQR6, DCTN1, ARLN, BRD9, YME1L1, EPGN, MAGED1, TMSB4X, MAPRE1, THEM5, GDI2, DHX15, TAPBP, FBXO46, FUBP3, CSE1L, ZC2HC1A, SEMA4D, PTK6, CTSC, FDCSP, OVOL2, ATP5F1A, ACP1, ZNF609, CD55, PTPA, ACTR1B, UNC13B, EIF4E, DLG1, KIFC2, PGBD2, NCAPH2, MAVS, SAFB, TMEM14A, SLC44A1, D2HGDH, ZFP36L1, SMARCC1, XRCC5, ITPA, PAIP2, THY1, PCNX3, SH3RF2, ZFP91, ULK1, SEMA4B, RBM25, GJA1, PTK7, RNF135, JAG1, VPS39, SIN3B, MATR3, RDH11, APP, UBE2D2, PRMT3, CPXM1, GGT5, MARK2, PRKG1, JPT1, EMC7, LYPD3, PRICKLE3, C1orf21, HOOK1, MIF, THBS2, UBA1, TMEM147, ATP11B, EIF3A, NFYC, LGALS1, TMEM134, SERBP1, DVL3, DDX55, GJA3, KDM6B, SFSWAP, PLA2G12A, LIMS2, SZRD1, SH3BGRL2, GLUL, SOX7, SLC7A1, CNOT12, TMEM63C, MPST, HECA, PKP3, IL13RA1, IQGAP1, MYOF, CLU, FGFR2, FOXE1, RARS1, ZDHHC18, GNAI2, TNS2
Column: elife-81525-fig1-data1.xls-A1_-_region_6-Unnamed_0
Caption: anatomical regions from a molecular perspective (Figure 1C–E, Figure 1—figure supplements 1 and 2, **Figure 1—source data 1**)  Top spatially variable features in health (referent to Figure 1)

Paper: PMC9897724 (part 2 of 4)
